Paper: PMC10332104
Gene lists read by software from the paper's tables and supplementary files (Rummagene). Names were converted to human gene symbols, whatever the organism studied; row order is not kept.

Column: 13059_2023_3000_MOESM2_ESM.xlsx-Table_S1-Unnamed_6
Caption: these genomic locations could provide biological insight into the cells themselves (see Additional file **2**)  Additional file 2: Supplementary Tables S1 to S7. This work includes 7 supplementary tables. Table S1 has information regarding CimpleG signatures for classification. Table S2 has information of data sets used for the somatic cells data set. Table S3 has information of data sets used for the leukocyte cells data set. Table S4 has information of data sets used for the purified 12 Leukocyte Data. Table S5 has information of data sets used for the mixture leukocyte dataset 1. Table S6 has information of data sets used for the mixture leukocyte dataset 2. Table S7 has information of data sets used for the mixture leukocyte dataset 3
Genes (9): LIPE, CD4, TWIST1, MYO1G, CNP, TTYH3, WSCD1, ZFPM1, CPSF3
